Paper: PMC9547689
Gene lists read by software from the paper's tables and supplementary files (Rummagene). Names were converted to human gene symbols, whatever the organism studied; row order is not kept.

Column: BMRI2022-2475169.nxml--Gene
Caption: collected samples was conducted triplicate. The information of primers for PCR are shown in **Table 1**  Primer sequence of the target genesBMP9Runx2HIF1αOPNBSPCOL-A1VEGFANGPT1vWF
Genes (6): GDF2, SPP1, VEGFA, HIF1A, IBSP, ANGPT1
